Source: Rummagene, which extracts columns of genes from supplementary tables. Genes are given as human symbols even where the study used another organism, and not in the table's order.

Genes (7): CD200, CD38, CD40, CD74, NCAM1, SDC1, SLAMF7
Column: v1.xml-Table_1-Target

Genes (5): DKK1, IL6, TNFSF11, TNFSF13B, VEGFA
Column: v1.xml-Table_2-Target

Paper: PMC5118065
